Paper: PMC6426863
Gene lists read by software from the paper's tables and supplementary files (Rummagene). Names were converted to human gene symbols, whatever the organism studied; row order is not kept.

Column: 41598_2019_Article_40897.nxml--Marker
Caption: Surface marker expression patterns were found to be typical of mature human B cells (CD**1**)  Protein-level expression of selected leukocyte antigens in sGT LCLs as assessed by flow cytometryCD19CD20CD22CD23CD45HLADRCD21CD43FMC7CD10CD34CD5CD79bnTdTCD24CyIgMLambdaKappaCD81CD38cell type
Genes (13): CD19, CD22, CD24, CD34, CD38, CD5, CD81, CR2, FCER2, MME, MS4A1, PTPRC, SPN
